Paper: PMC12458188
Source: Rummagene, which extracts columns of genes from supplementary tables. Genes are given as human symbols even where the study used another organism, and not in the table's order.

Column: media-1.pdf-1-MYC
Genes (8): GSTK1, GSTM1, GSTM2, GSTM3, GSTM4, GSTM5, GSTP1, ODC1
